Paper: PMC3131425
Source: Rummagene, which extracts columns of genes from supplementary tables. Genes are given as human symbols even where the study used another organism, and not in the table's order.

Column: v1.xml-Table_2-Marker
Genes (11): TIMP3, CDH1, HIC1, RASSF1, UCHL1, CALCA, CDKN2A, ESR1, MGMT, APC, DCC
